Paper: PMC11620800
Source: Rummagene, which extracts columns of genes from supplementary tables. Genes are given as human symbols even where the study used another organism, and not in the table's order.

Column: BJR-13-2046-3758.1312.BJR-2024-0103.R1.nxml-Table_III-Variable
Genes (5): IL6R TNFRSF1B TNFRSF1A TNF IL6
